Gene lists read by software from the paper's tables and supplementary files (Rummagene). Names were converted to human gene symbols, whatever the organism studied; row order is not kept.

Genes (7): C3 C5 C4A C2 C7 C9 C6
Column: v1.xml-Table_1-Unnamed_0

Paper: PMC4257479
